Gene lists read by software from the paper's tables and supplementary files (Rummagene). Names were converted to human gene symbols, whatever the organism studied; row order is not kept.

Genes (9): DAPK1 ALPL SMCHD1 PYHIN1 PPM1A CASP5 IKZF1 FBP1 CASP8
Column: 12935_2019_Article_753.nxml--Candidate_tumor_suppressor_gene
Caption: CASP8 candidate tumor suppressor genes was significantly deregulated in PCa by Gleason Score (Table **2**)  Expression of candidate tumor suppressor genes in different PCa stageGS = 6IKZF1PPM1AFBP1SMCHD1ALPLCASP5PYHIN1DAPK1CASP8

Paper: PMC6399908
